Source: Rummagene, which extracts columns of genes from supplementary tables. Genes are given as human symbols even where the study used another organism, and not in the table's order.

Genes (9): KRT1, KRT8, MCM3, MCM6, MCM7, MMP1, MVP, RBM3, TJP1
Column: oncotarget-08-39209.nxml--Gene_Symbol
Caption: protein expression in the ARCaP human prostate cancer cell line model. A set of **1**  Differentially expressed proteins between ARCaPE and ARCaPMRBM3MMP1MCM3MVPMCM7MCM6KRT8KRT1TJP1

Paper: PMC5503607
